Gene lists read by software from the paper's tables and supplementary files (Rummagene). Names were converted to human gene symbols, whatever the organism studied; row order is not kept.

Genes (2179): SLC25A39 SLC16A7 CXCL17 LGALS1 CNN2 PTH2 UBN1 NOL10 PER1 MARCKS MLLT10 ASH1L ZNF385A ERICH2 CDK11B NMB HLA-DRB1 MBOAT7 NPRL2 CYP4F12 ACVR1C RNF138 EXOSC6 IFITM2 HOMER1 DHRS13 IGSF22 MX1 NFKBIA LRRC20 KCNIP2 SOWAHB LRP4 MEP1A CKAP4 S100P AMIGO2 MTRF1L DHRS12 TULP3 IKZF1 LTBP3 PAQR9 MOGAT3 GADD45G XPNPEP2 AAK1 GPSM2 DPEP1 DDX27 ZNF284 PLXND1 ALDOA XPC LRFN3 ARL10 THBS1 SS18 SLC71A1 BABAM2 NRP1 SOX18 SERTAD3 PRR3 ACRBP APOOL PILRB CHCHD6 NUDT1 CTAGE1 ITM2A OTUD1 XIAP IDUA MS4A6A RPS10 DMTN CDC45 MLLT3 NR5A2 GGT7 MARVELD2 NR2C1 SSBP4 KMT5A TSR3 TSLIG1 ITFG2 SIGLEC7 PARD6A SMIM8 DNAH1 ANKIB1 SIRT7 MSX1 FBXW11 SLC35G2 ZFP36L1 CHMP3 COX7C OGN SPAG1 USP48 MTAP GALNT6 SNX21 PLIN4 ASB9 ROPN1L ZNF813 SSTR3 C15orf62 ANK1 SLC28A2 FUCA1 LIAT1 TUBB2A CCNB1 PTTG2 KLF6 MTHFD1 LRP10 USP32 VARS1 SETD2 SLC17A3 ARL8A CA3 HERPUD2 CPOX PSPC1 NDST1 CDK18 MVP PIEZO1 ZMYM1 ERF HEXB RUNX3 GEM MAPK8IP2 ARAF P2RY14 NFAT5 SERGEF UBA6 CPSF2 KPTN PIP5KL1 HECW1 AOAH IRF5 UQCR11 OXR1 CHAC2 ABI3 LYSMD1 PPP1R37 DCPS SLC8A1 NIPA2 RMC1 CCDC137 NQO1 DUSP2 INTS10 IRF8 PLEKHA7 MOGAT2 ZMYM5 KRIT1 NOL8 DDTL ALG12 PHYKPL FGF23 CDV3 ZBTB2 MS4A7 CENPF ANKRD40 NPIPA3 RASA4 STRN3 NHSL1 PDHX PEX10 SDAD1 RUVBL2 FBXL20 PLBD2 AARS1 PBX2 RMP64 SCN1B APOA4 CLEC9A UQCRQ PIGU BTF3 MAN2C1 SMARCC2 FPR3 RELL2 KMT5C SP6 PNPLA2 BIRC5 MAP1LC3A PNO1 SELE MTRES1 MIA2 YJU2 FOSL1 RPUSD4 ADM5 MTHFD2L REST VSIG4 GMPS GRIK1 ZNF563 CHD2 NIFK NECAP2 JUN FOS MYSM1 HMGXB3 CEP20 EMP3 PCID2 FBXW9 TGFB3 RTL8B DOCK5 AKAP13 IRF9 PPP3CC RORA CADM1 PLD4 C1orf122 UBAP1L PHF23 ANKMY1 SPC24 TM6SF2 RPL34 PITPNM2 CLHC1 SERPINI1 RAB29 BCS1L TMEM81 CDK9 PKMYT1 PFKFB1 BRSK1 PAQR7 ADGRL4 PHLDB3 GALK2 AMACR CRYBB1 IFIT5 CALCRL MTARC2 NME6 CFHR1 TFF3 TANGO2 CBR3 ZBTB10 NAGK LARP7 MACROD1 ATRN FAM120AOS EMP2 IGFBP7 ARHGEF37 AIFM2 DNMT3A LMNB1 ZNF33A NECTIN3 LY86 TBC1D15 PAQR6 GALNS TOX3 PLXNB1 RFC4 LYG1 ZNF277 CNOT4 SEC61G LUC7L PRSS23 DDX3Y TNFRSF21 SON RTN4R SARNP THOC6 MECP2 CRYGS CREG1 AKR1B1 SOBP TENT5B USP39 FABP3 NUCKS1 HOOK3 CUX1 TSPAN17 CRYBG3 RCHY1 MATN2 MAX RSL1D1 DAB2 LRRC73 TMPRSS6 BCKDHB NOA1 EIF3J EEF1AKMT1 NDE1 CAPNS1 TRIM13 CAV1 NCKAP1L YDJC BBS4 SLC7A7 SLC1A2 PUDP USP33 THG1L TNFRSF11A CD34 KRT13 PTPRE GPT2 RAD9B EXT1 LRP6 DVL3 SUCNR1 GAA SUPT16H NR2F2 KCNJ15 LETM1 MTREX IMMP2L ZNF141 PLAUR ZNF784 NUP93 SERTAD1 FECH RPL21 CASD1 NSUN5 CEP350 RGS1 NT5DC2 OGFOD2 EXOSC5 CTNNB1 CLIC2 GRAMD2B PRR5 NUDCD3 VASH2 XRCC5 FBXO21 PHRF1 ADGRL2 OTULINL ALDH3B1 GNG11 DNM2 FAXDC2 BTG2 NR4A2 NPL TEDC1 CHAC1 RBM41 RBFOX2 KCNT2 TIMM8A CPT2 WNK3 GPM6B OXER1 COX16 UCP3 RASA2 SDHAF1 PNPLA8 LAMA5 DDX52 LSMEM1 CARD19 NDN RAB42 BDP1 SPATA6L TRIM44 THAP11 CLTCL1 PLEKHA2 ZMYM2 RALBP1 GLDC SNAP47 CSTPP1 UBE2Q2 FAM241B DENND10 TENT5A ARHGEF40 TIMP4 TAP1 SNRPD1 ADAM17 PRSS2 SP110 INPP5B CRP GPR146 PRSS1 TSPYL2 FLRT3 TNFAIP3 RRAGC NID1 LRP5 MICAL2 PRR35 TXNL4A PTPN18 HPGDS GSTA1 SUPT5H SGF29 ELK3 GPAT3 RCSD1 SLC6A1 CAMK2N1 SIGLEC9 FN3KRP VASN ZNF274 C2orf68 SET NMT2 TSR1 FKBPL RPP25 CHMP7 ZNF559-ZNF177 KEAP1 ELOA TM4SF18 ZNF248 GDF15 PLCE1 TOR2A CKMT1A RBM12B MIXL1 RFC2 NBDY ESYT3 ANKRD65 PCBP3 STAG3 ADAP2 NPRL3 UBE2L3 MPV17L2 DYNC1I2 UBE2W ISG20 TOMM5 MROH8 CLPB PPME1 FOLR1 MSH3 TXLNG SLC35F5 PRKAR2B CCNT2 MYADM WNT3 RANBP1 HSPA1L TUG1 ZNF564 FRMD4B GIGYF2 NEURL3 MUC3A HDIP1 MTERF3 DEGS1 ASMTL MCM7 GPR183 NATD1 RPL6 IGF1 SLC23A3 EBF1 USP18 DUSP16 PPIP5K2 UPF2 CLMB METTL17 HLA-C PRR15L SEMA3G PTAR1 SLC30A5 CAMK1 RND1 IGF2R CENPH TRIM22 SIKE1 AVPI1 TRMT10A TNK1 CDK5RAP1 ATG4D TIMP2 RPS17 CTCF ADCY10 RB1 PACSIN3 UBLCP1 SHMT1 FAM89A SMAGP ENDOG PIBF1 H3C10 CRBN TCERG1 HYLS1 ANKRD13D MAP2K2 TOP2B FDX2 KCTD16 GAL LYLDT1 HTATSF1 SLC39A14 HIVEP2 CYP3A5 KCTD12 KHDRBS1 TRPC4AP TNFSF14 TMEM88 PLGRKT HMGN2 RANBP3L SLC16A6 NUTF2 FGFR2 KATNBL1 POLI RICTOR CCL13 DDX55 CRABP2 ST8SIA3 C1orf210 GADD45B NPY GTF3C5 POMT1 TBX6 DUSP9 LMO4 FLNA GNAT2 ADSS2 RPL36 ESCO1 ZDHHC17 GCFC2 CDC42EP4 TSLP CCL4L2 UTS2B FDXR NAT9 EEF1E1 MAP7D2 RPL41 SRSF9 CXCL8 TERB2 CCL3 MTMR14 CSNK1G3 PEX16 CCDC184 HNRNPD FEZ1 GPC6 CKS2 YWHAB CYB5D1 TAS2R31 SETD9 DYNC2LI1 MARCHF7 WDR53 ATOH8 NUDT7 RDH5 NUB1 NR4A1 PRDM16 TTPA CHD7 PPM1B ACAP1 CAVIN2 LY96 CEBPA POLR2D HNRNPU PIM2 EDN1 DCLRE1B FASTKD5 SLC20A1 SLC35A1 STRBP RHBDF2 SERPINA3 TVP23B ZNG1A ACP5 TMEM14B ZBED8L SLC35B3 FAM209A SREK1IP1 PET117 RPL39 RPS6KA1 STAU2 STX7 CPSF4 YTHDC1 MTHFD2 OGG1 PRRG1 ZNF205 FOXO1 ANKRD35 HIRIP3 CEP162 SLC2A14 GOLGA2 GPS2 HLA-DRA ZBTB35 ANAPC13 SARM1 SOX4 PABPN1 RPLP2 PPP1R21 FLNC C1orf162 C20orf96 TRABD USP7 SYMPK DBNDD1 FBXL2 MEST BRAF DYNC2I1 CCL2 S100A14 NRL KANK3 PIPOX STXBP4 RGL2 DCN PUSL1 TPP2 DPP8 CYBB KLHL9 TARBP2 TNNC1 REV3L RAB3GAP2 HCRT CHDH CFAP300 UBL3 ALYREF CHMP6 CAPN1 GLIPR1 CALM1 BRMS1 PMAIP1 GLRX5 GRAMD1B RHD ECI1 MAP6D1 PRM1 SPI1 CYP2C18 VPS36 FAM234B SMOC1 SLC75A1 POLR2L FYRD1 OLFM2 SEMA4F PRKDC SFRP1 PTPRA NPTX2 PTTG1 TRNP1 BLTP1 TCIM PPP1R3G LCORL SIRT2 PPIH ACTR6 ACSL4 MRPL30 POLR2B MAP4K4 LRRCC1 CPTP CUL3 ALKBH3 THAP8 HAP1 CEP85L CTR9 U2AF1L4 GULP1 SMIM10 ZFYVE19 SLC9B2 CCL15 TYROBP ZFYVE16 CXCL2 MAPK8IP1 GPATCH4 CCDC142 NKIRAS2 EEF1AKMT2 LXN TRMT13 PARP14 PLK3 LY6E CTSE TNFRSF10A GPR176 GSKIP EVI2A NFKBIL1 CSNK2A1 KAT6B CRB3 ATP6V0E2 ABCB10 ARGLU1 OFD1 RWDD4 DUSP1 DDX18 IL4R RDH10 AZIN2 BCL7C TMIGD3 CEP63 MBD4 UTP11 AFAP1L1 UQCC4 PNMA6A ZZZ3 LCA5L JMJD8 SLC12A9 GPR137 TPST1 MT-ND6 CUL1 MAK16 P3H4 SLC6A8 LRRC75B LEPROTL1 EPS8L3 TEAD1 ZBED3 TMEM17 SH3TC1 ZNF490 FRAT2 ZFTRAF1 TBCD ARHGEF5 CCND2 CARS2 ZC3H12A TENT5C CCN1 THRA RASGRP3 PPP2R2D C1R SETX CBLC ALG14 DNAJA3 S100A9 F13A1 LSM8 ETV4 MYCN FABP5 PDZD7 ANP32E C1orf35 RANBP9 ZNF687 ZG16 KHDRBS3 TUBA4A ALKBH4 PAK1IP1 FKBP10 TRAPPC2 TCAF2 SSH3 CAMK2B TENM1 TRMT11 CHRDL2 YBX3 PAAF1 RHBDD3 ZNF480 HYAL2 SMCO4 CMC2 TET1 GOLM1 LAD1 SH3YL1 HERC2 ATP2B2 PLEKHO1 SGSM3 MIS12 PPP1R35 MMAA SOCS1 NGDN ECM2 THOC3 TMEM176B SACK1A TTF1 RFX2 WTAP HIPK1 AFF4 METTL13 CDKN2D FUNDC1 BLVRA MAST4 WDR77 SESN3 TMEM80 STK11IP MARCKSL1 HMGA2 MTMR7 CXCL16 IGFBP2 VPS26C PCGF1 DTX3 SOD3 PTAFR MX2 AHCTF1 COTL1 MKRN2 SPTA1 USP5 GABARAP BLOC1S6 NOXRED1 NECAP1 ARSA TAOK1 ACKR2 IGFBP6 RGS5 RNF152 LIMD2 SLC2A3 FOSB DYNLL1 SRCIN1 SPIRE1 SYT8 CAVIN4 BST1 GTF2H3 CELSR1 MBP FCER1G CD28 ANKZF1 NPM1 ASB8 RHBDF1 TUBGCP2 GNB1L NSUN6 HDAC7 ACKR5 SCNM1 ZNF285 TRMT6 PCDH9 KCNMB3 XRCC1 FASTKD2 SRPRA GLMN ATP5PF RGCC ZNF823 SLC35E3 ACHE CCDC174 HERC4 NMU SLC66A1 TCF7L2 NHERF2 TRIM3 NXF1 GEMIN6 ZDBF2 PPP1R3B TESC PLAG1 SPAST UBALD1 CCDC88C CLDN15 GASK1A NT5E SCAMP1 HEBP2 H1-10 ASPNAT LMO2 CDK4 PBX3 TSPAN5 EBI3 ZNF701 RNF208 FAM167B HRH1 ZNF607 BAG3 ATF3 PTGER1 SLC61A1 BIRC2 SLC39A4 MDH1B FAM47E ZC3H14 GATD3 ZFP36 HSH2D HLA-DPA1 GPT ZC3H8 CLNK SYNJ2BP VAMP5 ZNF721 EVI5 RBM7 PLPPR5 NCOA6 ZNF225 SHPRH SPAG16 DBP THUMPD1 IGSF21 LTV1 SLC38A1 INTS8 ACD S100A13 FST SNX6 SF3A1 MRRF CYP20A1 PRCC HACL1 TPRA1 SLC1A5 TAPBPL RBM12 ITCH PPA2 CASS4 FPR1 CNTROB FCHSD1 FPGS IRS2 RFT1 CXCL12 POLR1G SEC23IP MYOM1 DNAJB14 MPV17L RNF186 CCDC167 NACA2 FNDC4 FBXO24 FLVCR2 IFI16 CYP3A7-CYP3A51P HP1BP3 SH2B2 LCN12 HDGF PTPRN2 ZNF121 HEXIM2 OXLD1 CXCR4 B3GAT2 PEG10 PDLIM7 IER2 FBXL14 TMEM52B RILP ECM1 NUP58 EML4 ASCC3 TSLIG3A TNFSF12 REL ZUP1 MST1R PDCD11 SLC29A1 MNDA NAV2 TTC36 CCDC28A SLC7A5 ICOSLG PPP1R15A C3 LTB RGS10 NME1-NME2 EXOSC9 VPS37B ITGB2 KCNK1 ARHGAP44 LONRF3 DEPDC7 MAP1B TDRP RBAK NREP KCNK6 VPS16 BLMH IRF1 EXOSC10 TMC8 ABHD5 NNAT ZSCAN16 PDGFRL ASIC1 PGBD1 ISLR APOBEC3F KDM5A TCF4 B4GALT1 BEX5 ABLIM1 MRPS17 DLC1 SH3BGRL2 HSPG2 MAN2A2 SLC22A31 PRPS2 RPS15A TNRC6B CHCHD4 ZNF280D TMSB10 TTC39A PPP2R1B MZT2B TDRD6 MLH3 PYY ZNF254 RPL27A SPRYD7 KIF13A C4BPA BAZ1A TMEM156 ANKRD28 MIER1 PPP1R10 EME1 EREG KPNA6 SECISBP2L ZDHHC1 THAP5 SPRY1 ISG20L2 SAMSN1 KIF2A RPS28 RFC1 RHOXF1 EIF2D ZNF514 GZMK AKAP19 SEC14L4 AZI2 DEMA1 DAPK3 SLC45A3 S100A11 STK17B ATAD1 CR1L RNF34 IWS1 EIF5A TUBB2B UQCRHL JUNB ZNF281 XRN1 CCAR1 MYO3B CLDN3 RBM23 PER3 RCC1 MAP3K15 OSBP2 TBCC SEPTIN1 TCP11L1 DOCK10 PLEKHA5 CARD6 EDEM2 GPR65 LTN1 ZNF224 RNFT1 LRRC1 COPRS IL7R PRSS16 ZPR1 TSPAN14 ZNF580 FLII LYPD5 MEIS2 LILRB4 ZNF843 ZNF180 CCL23 SAE1 UBR5 NMT1 CFAP44 ADHFE1 PGC FAM184B TMEM52 KIFC2 PRKRIP1 METTL2B B4GALT2 RASD1 FGL2 ZNF334 ZCCHC4 AP5B1 ZNF302 H2AC12 MCMDC2 ADH4 ALDOC C6orf52 SERPINA9 IFITM10 ZYG11A PIGC MFSD1 TNRC6C CWC25 ATG4B TSPAN31 CCDC163 HAPLN1 CENPC EYS FCGR1A TACC3 MIX23 DNASE1L3 TMEM109 TJP1 TMEM222 MCM2 JMJD6 ICE2 WIPI1 GNPTG RPL35A KIFBP ZNF891 NLRP12 MDM4 IL1B RHCE RBM6 C17orf107 SDS ELF2 ALG13 TNF AKAP17A KANK1 IFI27 RERE TPD52L1 SULT1C4 PHF7 SRPK1 PIK3C2G SFRP5 ATXN2 ABCG5 SRARP CYP21A2 LTB4R2 UPB1 BMS1 ARFGEF1 SPATS2L CCL5 OST4 RABGGTA H2BC9 UPK1A VHL MTMR1 GTF2A2 CCR6 ABLIM2 IER5 UPP1 BRD9 PSD3 CCDC66 TIMM22 NPW HK1 SPDYE16 TIGD3 ANGPTL2 OTUD7B BRI3 TIMM13 TMEM97 DNAAF2 HMOX1 C11orf52 G6PD KLRG2 SLC2A4 SLC12A2 SPATA20 NBAS ZNF821 CDC42EP2 ITGA7 CALCA SLC25A17 PYCR1 HMCES TBC1D17 NTS TGFB1 TENT2 TUBB4B DLL4 NAPRT CYGB RBM44 MPC2 RBM22 SEC61B PPAT TFF2 CPLANE1 FSCN1 C1QB ATP2B4 MLKL LBP NMNAT3 ACSL5 DPH3 SPSB2 FBXO16 MT-CO2 CGNL1 FADS3 RASSF1 C6orf120 PSMB10 CHODL TESK2 NOP14 MOV10 GREB1 IL40 NT5C3A LRP1B ABCG8 ARHGAP29 MAL2 ICE1 NOP10 PPP1R18 NKG7 TBL2 RBP7 GC SERPINA11 PIK3CD RRS1 TOR1A HLA-DMB SMCHD1 RCC1L BOD1L1 BACH1 BST2 FEN1 HABP2 ATOSB MEIOB ZNF517 KMT2C MAP3K10 CWC22 TSLIG2 COQ10B MTIF2 SPHK1 SPTB COPA STMN2 H1-0 LYVE1 UBE2D1 DIO1 EFHD2 SURF6 YY1AP1 PPY CHP1 XPNPEP1 THOC5 DOK2 MDFI MITD1 BLTP3B GMNC RNASEH2B HCN3 SMARCD2 ARHGAP22 WRN ZKSCAN7 KDELR2 CPNE2 H1-3 C1RL UCKL1 GLA THNSL2 NMRK1 DPYD HELZ2 COIL C8G UBE2E3 ARMCX5 COQ3 PDK4 EVL SYNPO DKC1 ANKRD26 TMEM74B H2AC20 TSKS ENHO BPIFB2 GPR171 ZNF771 WFDC2 PSMD11 GCHFR RHOG CPSF3 FGL1 ODC1 CEP290 ALDH5A1 ABCA7 CA5B ABAT RTCA VPS4A PHAF1 WDR24 ZNF525 DIMT1 C2orf76 MSI1 UPK2 SLC2A1 TMEM39B VAPB GDPGP1 ECE2 KLHL28 RXYLT1 CATSPERE ACVR2B CHIC2 SUCO PLEK2 DDX42 F11 WDR35 GALR3 GPHA2 ATF6 PTPMT1 PHKA1 NBL1 SNAI3 QSOX1 UBN2 WHAMM ATF1 PPP1R27 C12orf43 PACSIN2 ARMC8 SNRPE DYNLT5 WDFY1 LCP1 IL17RE MCL1 CCDC85B PIM1 SLC35A4 YWHAH GNRH1 HAPSTR1 TBCE SENP7 RAD17 TRAF2 STAMBP TUBB1 WDR83 SLC48A1 IFRD1 MFSD11 SSX2IP SPRED1 NFX1 MCEE TOMM20 DQX1 MPP3 HMGN1 CCDC127 WDR55 HDAC5 SLC38A5 KIN TMEM140 TRIM62 UBR2 SUPT20H TFPI2 PTK2 CLDN5 SPCS3 BOLA1 CLPX HEPACAM LARP1B PANX1 SUPT6H NRG1 FAM229B PNKP CDKN2B MTERF2 PPP1R14B GHDC YAE1 TMEM238 RHOBTB3 EPHA1 TFRC ZNF800 PLEKHF2 AP1G2 SH3GL1 USF3 ZSCAN20 HAUS4 SNRNP35 ELF1 CCZ1 PIR CLEC1B ETV2 PRSS3 CRELD2 PTN POLD1 PKN2 CCDC30 FKBP7 FER ZNF134 RNF115 WTIP KIF5B ST6GALNAC6 SLC25A53 B3GALT6 NBN NCAPH2 ATE1 TMEM175 CFAP96 WDPCP AQP7 ANAPC10 BAIAP2L2 MTARC1 EPN2 TAX1BP3 DSC2 ARRDC1 CTBS PPP1R8 CHD1 HAPLN3 ADD2 ADM DUSP6 HAVCR2 YBX1 LRRC24 RANBP3 KAT2B PRAP1 SKA2 DOK1 CGA ERICH1 CMSS1 CRHBP SLC38A2 ID3 MIF4GD TROAP CMTR2 KIAA0586 CD44 NUPR1 TXK GARNL3 SFPQ TUBB6 MTFR1 MTIF3 UCK2 CFI UCP2 SIN3B ZCCHC7 REV1 CAAP1 PRR14 CYP2D6 JAML DIPK1C RPP38 MXD1 HS2ST1 CCDC69 AGR3 TNNI2 MYLIP ULK4 AP3B1 HMBOX1 RIF1 NBPF20 ACTL10 ZNF584 WAPL BAZ2B TCEAL1 RTN2 EXTL2 CD48 CCDC32 PIMREG LENG9 LEKR1 GRHL1 STAB1 RPS6KA3 CAMTA1 OXSR1 C19orf73 TNFRSF10C NT5C2 TBC1D32 NR1H2 BRD8 IGSF8 WWC2 BCL7A CTU2 NOXA1 MRAS PLPP3 FAM53C MCM5 ZNG1E SCARA3 TMEM26 CCDC43 SSBP3 CEP112 MAFF TARS3 AP5S1 ANP32A PHF11 PNMA3 PSMB9 ACBD6 CREB3L2 EIF5AL1 RPL28 SH2D3C CDK7 NAGA ATP2A2 RNF187 PRRX2 GBA1 COXFA4 CIMAP1B ZNF41 GIMAP4 TMEM63B CYP51A1 ZFP69B ZNF445 NFYB TSPAN18 ADRB2 ZBTB8A CROCC TBL1X NSD1 SKIC2 BCAT2 TSPO CNNM2 PLPP5 MINPP1 PPP3CA CHMP4C AJUBA ACTR5 GATC ZNF436 YRDC HNF4A TUBB8 GYPE STAT2 MAP2 XRN2 DNAJC21 CUL5 MICB WFS1 SMAP2 NAA60 PIGR TBX15 MXRA8 FREM2 CHD1L JUP WDR36 CITED4 HYAL4 LYSET TTC14 CABYR LGALS9 HSPA13 HAPLN4 HSPA14 CNNM4 UBTF MCOLN1 CEP135 PDE11A SERPINB6 NOC3L TBC1D8 AP5M1 NDUFAF5 GAPDHS TCTN3 MED17 FUBP1 SF3B4 DSEL ZNHIT6 ASB4 RBMX RPL26 MVB12A CCDC146 EEA1 NRG4 AURKC PLRG1 RRP1B SPATC1L ZNF574 DIO3 DHX38 MTRF1 DPF2 PDLIM5 NUP37 PEX2 EXOC8 RCE1 IFT46 ROBO2 ERMAP DDX21 CA5A CCND3 GIP ACTR2 TK1 SPDYA SEPSECS CHRNB4 CHMP4A MAJIN UCHL1 GPATCH8 SPP1 RAMP2 HRCT1 ECPAS COX7A2 WDR11 PSTPIP1 MCCD1 TMEM115 RALB CDIP1 G3BP2 CYRIB MFAP1 CXXC1 TMEM192 YAF2 SSTR2 TRIM61 PELP1 RUNX1 RPL10A REM2 DENND1B ISG15 TBC1D25 POLE3 MOB2 GOLT1A PRM2 SKIC3 SGK1 SCARF2 CHURC1 CD58 TMEM98 ALOX15B ALDH1B1 TSPAN9 CLEC7A CDC42SE1 DDX50 GLOD5 UPF3B GPRASP3 KLLN TRIOBP MATCAP1 EPOR CTSC SORBS2 RMND1 NEU4 RPL23 ORC3 CLDND1 TCIRG1 ZNF441 ARHGEF33 GOSR2 RBMS1 OSTF1 GON7 EIF2AK2 PCM1 TAS2R30 BBS10 COL11A2 RSPH9 CHRAC1 TNFSF13B PLK2 TEX19 ZNF692 TMEM240 TCAP GFM1 RPUSD1 SPATA13 PKLR SPON2 PPT1 MEF2C SLC47A1 CWF19L2 RMND5B SLC30A9 MAD2L1BP MYBPC1 C22orf23 RNASE1 EXD2 OTUB2 EFNA3 INO80D SNX15 ICAM1 PIP4P2 ECHDC3 EIF2AK4 PSMB5 RNF126 PPP2R5A MYCBP EPCAM KIF21B HLA-DQB1 CPE C4orf36 MOGAT1 SPAAR FBXO8 EGR1 AKAP11 OAZ1 NPIPB7 MCTP1 MOCOS OLR1 KCTD7 CLIP1 H4C5 CDH15 BICC1 KRR1 MYL9 CALCR OPRL1 PDE5A HCAR3 AXDND1 SOST GKAP1 MYO6 PLEKHB1 CSF1R C1QA WARS2 ACTR3C INTS12 ARHGAP45 SH3PXD2A SRM RNF20 SLC46A1 MYORG SINHCAF APTX PSMD7 SSPN FYB1 FOXF1 FHIP1A COA6 PCBD1 RUNDC3B CMTM7 HSPA2 CENPT PGM2 ATP6V1H NFKBIZ ARPC2 TMEM39A SPAG5 GPR34 POMC C1orf52 DNALI1 AKR1D1 G0S2 DUSP5 SP100 CRISP2 FBLIM1 RALGPS2 FBLN7 BASP1 LAMA3 RPS12 DLGAP4 DNAL1 CHADL POLN TRIM10 DPEP3 ESRRA SLC35A2 CCL4 PITHD1 GPR161 TMA16 FOXN2 IL33 LRRC26 FNBP1 YJEFN3 TRIM58 GART VMA12 STARD6 DCLRE1C LPAR6 COQ6 GPATCH3 LURAP1L COG3 GREM1 PRIM1 SEC23B TREM2 TSC22D4 GOLGA8R RPS6KA5 RPS13 COG4 NAA15 FAM216A NXPE3 CAPN7 PTGR2 CSRNP1 SLC39A8 CREB1 BDKRB2 SPTY2D1 MUS81 GSTT2B SHTN1 SMIM19 POLR1E PIP4P1 RNASE6 NRIP1 GPBAR1 SLC2A12 EFCAB7 SFXN3 ATAD3C IL17RD EVA1A POLG2 ADAMTSL2 DDC H1-5 RITA1 MYO15A TP53I13 PINK1 PLTP DHX16 HRAS UGT2B4 ELF3 MBNL2 DISP2 RING1 NUBPL PIK3IP1 DUSP8 RAB40AL PIGV SPIB PSMB8 PEX3 TTC3 RMDN3 COX6A2 DDIT3 FKBP1A DERL3 SPATA18 AKAP7 FYTTD1 YIPF1 SYDE1 VCAN PRDM12 ABCA10 KIDINS220 APOO CCDC198 GOLGA5 CTSS DZIP3 FRG1 TMSB4X RUSC1 SOCS3 TLK1 GNG5 PLA2G2A CSF2RA HYAL3 C1QC MTRR PTPRH YPEL3 CYBC1 ZNF17 TRIM65 AGPAT2 SIRAL2 STAG1 MAP3K13 RGS2 BRWD1 EXOC3L4 TMSB15A ZNF226 SLC39A11 BLOC1S4 LMNTD2 KPNA1 KRT1 BNIPL
Column: EMS151900-supplement-Figure_4_Source_Data.xlsx-HBO_DEG_comparison_to_primary-Unnamed_30

Genes (206): SUMO4 DDX18 TRPC1 SLC52A2 AMOT TBC1D23 MAX NXF1 ESYT3 C4A DRC2 ARID5A MCCD1 ZNF37A MRPS17 FGFR1OP2 CYP20A1 C15orf62 HSD17B11 STMN1 XPC PIERCE2 TPBGL INHBB KAT2B KRTDAP NHLH1 ANP32B P4HTM POLR1H TCEAL8 MMAA MYNN NFE2L1 APOBEC3H PRICKLE3 TMEM192 PRR4 DEDD2 TOM1L1 PDK1 DDX5 LPCAT4 KRT7 EGFL7 SYT11 CYP1B1 BICDL2 CSH1 GREM1 TNNT2 SEPTIN1 NAPSA MIMS1 GCLC PWP2 KLRB1 TIMM17A RHOT1 SYT5 RAB33B ZNF79 FXYD3 LIN7A MRPL13 PHKG1 UIMC1 CLDN9 CCT5 TLR3 JARID2 DTWD1 RIPK2 LRRC74B GDA ROMO1 PPME1 INHBA TNS1 CCDC51 PFKFB1 SLC39A6 UBE4A UGT1A6 NDUFB1 BPHL N4BP1 ENO2 DRD4 PPM1N BATF HYAL3 GBP2 ATP5MG TNFRSF18 FEM1B FBXO11 SULT1E1 PDIA4 NPTX1 PEAK1 CFDP1 NEK4 CEP85 CALY LRP2BP HNRNPDL MMP1 GGN SNAI3 PLEKHN1 FCN1 HP SLC12A7 TCIRG1 FAM131C RPF1 TIMP3 NACAD ZNF189 NDUFS6 TFB2M AGO3 DDX19B GALK1 CTR9 ZNF518B CEP170B HKDC1 LHFPL4 C22orf23 SPIB PNPLA2 RGS13 CD44 FAXDC2 PLPP2 IL7R CYP7A1 SRRM3 PATJ BRD8 PRR15L DNAJB13 AATF LDLRAD1 NR4A3 NUP98 UTP11 CYP46A1 TIMM8B NDUFA3 LCN2 MIOX NAV2 EIF6 YJU2 SLC20A2 CRYGS HR TMEM255A IRF5 C4B ZNF385B SEC16B CRTC2 GGT7 AQP9 C4orf36 ZNF564 GRWD1 KLF5 TP53INP2 SEC23B SON CYP2C19 TRIM54 TCN1 PTGER2 ACKR4 KCNIP2 NFKBID PLA2G1B REEP6 ABCB10 BASP1 CCDC110 CDC20 XRCC5 APOA5 RAPGEF1 OASL C9orf153 SLC35A3 UBD SNIP1 ANAPC10 PPL NOL3 NCOA7 YY1AP1 USP44 ALDH8A1 DUSP1 TAOK1 CNFN
Column: EMS151900-supplement-Figure_4_Source_Data.xlsx-HBO_DEG_comparison_to_primary-Unnamed_36

Paper: PMC7617064 (part 11 of 20)
